Gene lists read by software from the paper's tables and supplementary files (Rummagene). Names were converted to human gene symbols, whatever the organism studied; row order is not kept.

Genes (1033): AAAS, ABCB7, ACER3, ACIN1, ACO2, ADAM22, ADAMTS20, ADCY4, ADD1, ADGRL4, ADIPOR2, ADRA2A, ADRB1, ADSL, AGAP3, AGRN, AHCYL1, AKAP19, AKAP8L, AKT2, ALLC, ALPL, ALYREF, AMH, ANAPC13, ANAPC15, ANAPC2, ANAPC4, ANAPC5, ANKRD45, ANKRD9, ANO1, AP2M1, AP2S1, AQP11, AQR, ARCN1, ARHGAP27, ARHGDIG, ARL6IP5, ARL9, ARNT2, ARR3, AS3MT, ASB7, ASXL1, ATM, ATP2B1, ATP5PO, ATP6V0B, ATP6V1D, ATPAF2, AURKC, AZIN1, BAIAP2L2, BCAS2, BCCIP, BCKDHA, BCKDHB, BCLAF1, BHMT, BHMT2, BIRC5, BLTP2, BMP2, BMP8A, BMPR1B, BMS1, BOP1, BPTF, BRCA1, BRCA2, BRMS1, BRSK2, BSX, BUB1B, C1orf105, C1orf21, CA2, CACNA1E, CACNA2D4, CACNB2, CAD, CALCA, CAPZB, CASC3, CASP6, CASP8AP2, CASS4, CATIP, CBX4, CCDC17, CCDC183, CCDC62, CCN5, CCNA2, CCNB2, CCNI2, CCT6A, CD3G, CD8B, CDC42SE2, CDC5L, CDK11B, CDK14, CDK2, CDK4, CEACAM5, CELF5, CENPA, CHD4, CHEK1, CHFR, CHKB, CHML, CHURC1, CIAO2B, CLC, CLCA1, CLEC12B, CLNS1A, CLTC, CLYBL, COL4A5, COL5A2, COL7A1, COLGALT1, COPS6, COX5B, CPNE2, CPSF3, CREB3, CREBZF, CTBP2, CTPS1, CUEDC2, CUL3, CWC15, CWF19L1, CYFIP1, CYFIP2, CYP17A1, CYP1B1, CYP2D6, CYP4F11, CYP7A1, DACH1, DAND5, DAPK1, DARS1, DCAF1, DDAH1, DDB1, DDHD1, DDI2, DDOST, DDX20, DDX21, DDX23, DDX39B, DDX47, DDX51, DDX56, DEFA4, DHX38, DHX8, DIABLO, DKK1, DKKL1, DLEC1, DLG5, DMBT1, DMRTA2, DNAAF8, DNASE1L1, DNMT1, DNTTIP1, DOP1B, DPM2, DPP7, DRC10, DUS3L, DYNC2I2, DYRK1A, EEF1A1, EEF1A2, EEF1B2, EEF1D, EEF1G, EEF2, EFTUD2, EIF1, EIF1AX, EIF1AY, EIF1B, EIF2B1, EIF2B2, EIF2B3, EIF2B4, EIF2B5, EIF2S1, EIF2S2, EIF2S3, EIF3A, EIF3B, EIF3C, EIF3CL, EIF3D, EIF3E, EIF3F, EIF3G, EIF3H, EIF3I, EIF3J, EIF3K, EIF3M, EIF4A1, EIF4A2, EIF4A3, EIF4B, EIF4E, EIF4E1B, EIF4E2, EIF4EBP1, EIF4G1, EIF4G2, EIF4G3, EIF4H, EIF5, EIF5A, EIF5B, EIF6, ELAC1, ELAC2, ELAVL1, ELL, EPS8L1, ERBB2, ERCC6L, ERH, ESM1, ETF1, EXD2, EXOC3, FADD, FAF1, FAF2, FAHD2A, FAM110A, FAM124B, FAM13C, FAM153A, FAM187B, FAM76B, FANCL, FARSB, FAU, FBF1, FBXL8, FBXO11, FBXO41, FBXW7, FCSK, FDFT1, FER, FHL1, FIG4, FIGLA, FIP1L1, FJX1, FKBP1A, FKTN, FMO5, FMR1, FOXA1, FOXB2, FOXD2, FXR1, FXR2, FZD2, GABPA, GABRA6, GABRR2, GADD45A, GAGE7, GALE, GALR2, GAPDHS, GARIN1B, GCSH, GDPD1, GEMIN2, GEMIN4, GEMIN5, GEMIN6, GEMIN7, GEMIN8, GIPC3, GLIS1, GLT6D1, GLT8D2, GMPPA, GNA11, GNPTG, GP2, GPBP1, GPN3, GPR3, GPR37L1, GPS2, GRHL2, GRIK5, GRIN2D, GSAP, GSDMA, GSPT2, GUCY1A1, H2AC14, H2AC6, H2AP, H2BC21, H2BW2, H3-3B, H4C4, HEPACAM2, HK2, HK3, HLA-DQB1, HMGXB4, HNF4G, HNRNPA1, HNRNPM, HPCAL4, HRAS, HS6ST2, HSD17B10, HSPA8, HSPB6, HSPD1, ICAM5, ID1, IFI27L2, IFNB1, IFT43, IFT57, IGFBPL1, IL17D, IL7, IL9R, ILDR1, IMPG2, INHBA, INO80C, INPP1, INTS4, IQCE, IQCF5, IREB2, IRF4, ISCU, ITGA6, JADE3, JAZF1, KCNA5, KCNJ8, KCNK18, KCNS3, KCNV1, KCTD8, KDM1A, KHDC3L, KIF9, KIR2DL3, KLF1, KLHDC7B, KLHL33, KLK15, KLK7, KLRB1, KPNA1, KPNB1, KRR1, KRT16, KRT35, KRT4, KRT83, KRT85, KRTAP10-5, KRTAP4-3, KRTAP4-8, KRTCAP2, KTN1, LARS2, LCE1A, LCOR, LDLRAP1, LEPR, LETM1, LGI3, LGI4, LHX6, LILRB4, LIPE, LMO7, LMOD1, LPGAT1, LPO, LRCH3, LRIG1, LRRN4CL, LSM3, LTBP2, LTV1, LYPD6, LYRM2, MAD1L1, MADCAM1, MAGOH, MAGOHB, MAP2K6, MAP3K12, MAPK11, MAPKAPK3, MARVELD2, MBD2, MBP, MC2R, MCM8, MDN1, MED12, MEFV, MEIS3, MGAM, MIER3, MMP11, MMP7, MMUT, MNAT1, MOB3A, MOGAT1, MRPL11, MSTN, MTCH2, MTF1, MTFP1, MTMR1, MTR, MTREX, MYB, MYBL2, MYD88, MYH7B, NAAA, NCBP1, NCBP2, NCKAP1, NCR3, NDC1, NDUFB10, NDUFS5, NDUFV1, NEDD8, NEFL, NEIL2, NEK1, NEK9, NFRKB, NHLRC4, NIPAL3, NIPSNAP2, NLGN4Y, NLRP12, NLRP3, NMD3, NOBOX, NOL11, NOL7, NOP58, NPC1L1, NPEPL1, NR1I3, NR2F1, NR3C2, NRDC, NRIP2, NTAN1, NTF4, NUCLEOLIN, NUDT18, NUP107, NUP133, NUP153, NUP155, NUP160, NUP188, NUP205, NUP210, NUP210L, NUP214, NUP35, NUP37, NUP42, NUP43, NUP50, NUP54, NUP58, NUP62, NUP85, NUP88, NUP93, NUP98, NXF1, NXF2, NXF2B, NXF3, NXT1, NXT2, OBP2A, OGDH, OIP5, OPA1, OPN1MW, OPRM1, OR10X1, OSBPL10, OSGIN1, OSTN, OTUD7A, OVOL1, P3H3, PABPC1, PABPC1L, PABPC1L2A, PABPC1L2B, PABPC3, PABPC4, PABPC4L, PABPC5, PAF1, PAFAH1B1, PAICS, PAIP1, PAK1IP1, PARP3, PATE1, PBLD, PBX2, PCDHA5, PCDHB8, PCNA, PCP2, PDIA5, PDLIM5, PDX1, PECAM1, PELI2, PEX1, PGAP3, PGM5, PHAX, PHB2, PHGR1, PHLPP2, PHPT1, PIGL, PIK3CA, PIK3CD, PKDCC, PLA2G2F, PLA2G3, PLEC, PLOD1, PLSCR2, PLXNA4, PNN, PNPLA2, POLA1, POLE2, POLG2, POLR2A, POLR2D, POLR2F, POM121, POM121C, POM121L2, POMT1, POP1, POP4, POP5, POP7, POU2F1, POU4F3, PPM1H, PPP1CC, PPP1R15B, PPP1R2, PPP1R8, PPP2R2C, PRAC1, PRDM16, PRG2, PRIM2, PRKCE, PRKCI, PRKG2, PRMT1, PRMT5, PRORP, PRPF3, PRPF31, PRPF38A, PRPF4, PRPF8, PRRC2A, PRRG2, PSMA1, PSMA3, PSMB2, PSMB5, PSMB6, PSMB7, PSMC2, PSMC3, PSMC4, PSMC6, PSMD1, PSMD11, PSMD12, PSMD13, PSMD4, PSTPIP2, PTCHD4, PTGR1, PTPRM, PTPRU, PUF60, PUM3, PWP2, PXDN, PXDNL, PYM1, RAB11B, RAB26, RABL2A, RAD17, RAD23A, RAD52, RAE1, RAF1, RAG1, RAMAC, RAN, RANBP2, RANGAP1, RAP2B, RARG, RAX2, RBM14-RBM4, RBM17, RBM24, RBM25, RBM39, RBM47, RBM8A, RBMX, RBPJL, RFC4, RFFL, RGPD4, RGSL1, RHOB, RNF138, RNF149, RNF166, RNF19A, RNF40, RNPS1, RPH3AL, RPL10, RPL10A, RPL11, RPL12, RPL13, RPL13A, RPL14, RPL15, RPL17, RPL17-C18orf32, RPL18, RPL18A, RPL19, RPL21, RPL22, RPL23, RPL23A, RPL24, RPL26, RPL26L1, RPL27, RPL27A, RPL28, RPL29, RPL3, RPL30, RPL31, RPL32, RPL34, RPL35, RPL35A, RPL36, RPL36A, RPL37, RPL37A, RPL38, RPL39, RPL3L, RPL4, RPL41, RPL5, RPL6, RPL7, RPL7A, RPL7L1, RPL8, RPL9, RPLP0, RPLP1, RPLP2, RPN1, RPN2, RPP14, RPP21, RPP25, RPP25L, RPP30, RPP38, RPP40, RPRM, RPS10, RPS11, RPS12, RPS13, RPS14, RPS15, RPS15A, RPS16, RPS17, RPS18, RPS19, RPS2, RPS20, RPS21, RPS23, RPS24, RPS25, RPS26, RPS27, RPS27A, RPS28, RPS29, RPS3, RPS3A, RPS4X, RPS4Y1, RPS5, RPS6, RPS6KL1, RPS7, RPS8, RPS9, RPSA, RPUSD2, RREB1, RRM1, RSF1, RSL24D1, RUNX3, RUVBL2, SACK1A, SAMD9L, SAP18, SBK3, SCN3B, SCN4B, SCN5A, SCNM1, SCYL2, SEC11A, SEC11C, SEC13, SEC61A1, SEC61A2, SEC61B, SEC61G, SEH1L, SELPLG, SEMA3F, SEMA7A, SENP2, SERPINA3, SERPINB8, SETD2, SF3B1, SF3B3, SF3B5, SFSWAP, SFTPD, SGO1, SIX3, SIX6, SKA1, SKIL, SLC12A5, SLC18B1, SLC24A4, SLC25A20, SLC25A23, SLC25A42, SLC2A3, SLC35G3, SLC49A3, SLC4A1AP, SLC5A8, SLCO1B3, SLIT3, SLITRK6, SLN, SMAD4, SMARCC1, SMC2, SMN1, SMN2, SMPD2, SMTNL1, SNAPC3, SNRNP200, SNRNP27, SNRPB, SNRPC, SNRPD2, SNRPF, SNU13, SNUPN, SNX5, SON, SP140, SP8, SPATA31G1, SPCS1, SPCS2, SPCS3, SPG21, SPHK2, SPOCK3, SPSB3, SPTSSA, SRP14, SRP19, SRP54, SRP68, SRP72, SRP9, SRPRA, SRPRB, SRRM1, SRRT, SRSF1, SRSF3, SRSF7, SS18L1, SSR1, SSR2, SSR3, SSR4, SSTR3, ST6GALNAC3, ST7L, ST8SIA1, STAT6, STATH, STK32C, STOML3, STRAP, STRN3, STX1B, SULT1A2, SUMO1, SUMO2, SUMO3, SUMO4, SUOX, SUPT6H, SYMPK, SYNGR3, TACC3, TADA3, TAF7L, TAGAP, TAOK1, TAS2R10, TBC1D31, TBCE, TCHHL1, TCP1, TCTN2, TDRD3, TECPR2, TENT4B, TENT5B, TFAP2C, TFEC, TFRC, TGS1, THAP12, THOC1, THOC2, THOC3, THOC5, THOC6, THOC7, TIMM22, TIMP2, TINAGL1, TLCD3A, TMED1, TMED3, TMEM101, TMEM126B, TMEM138, TMEM177, TMEM266, TMEM31, TMEM37, TMEM38A, TMEM64, TNFSF15, TNP1, TNS3, TOMM40, TOPBP1, TP53AIP1, TPP1, TPR, TRAM1, TRAPPC11, TRAPPC8, TRIM13, TRIM24, TRIM69, TRNT1, TRPC1, TRRAP, TSC22D3, TSG101, TSHZ2, TSPO, TSR2, TTC28, TTYH3, TUBA1B, TUBA4A, TUBG2, TXN2, TYMS, U2AF2, UAP1, UBA1, UBA52, UBE2D3, UBE2D4, UBE2I, UBE4B, UCKL1, UPF1, UPF2, UPF3A, UPF3B, UQCRQ, USP30, USP39, UTP15, UTP4, UTP6, VASH1, VCP, VGF, VPS13B, VPS29, VPS4A, VSIG10L, WARS2, WASF1, WBP11, WDR33, WEE1, WFDC10A, WFDC5, WNT7A, XAB2, XKR8, XPO1, XPO5, XPOT, XRN1, YEATS4, YLPM1, YME1L1, YWHAQ, ZBTB4, ZC3H18, ZDHHC24, ZDHHC4, ZFP36L1, ZIC4, ZMAT2, ZNF100, ZNF117, ZNF133, ZNF141, ZNF142, ZNF177, ZNF254, ZNF267, ZNF277, ZNF354A, ZNF397, ZNF490, ZNF517, ZNF551, ZNF567, ZNF576, ZNF584, ZNF746
Column: supp_30.24.2684_Supplemental_Tables.xlsx-TableS1-Unnamed_9
Caption: Supplemental Material

Genes (38): AKT1, AKT2, AKT3, BRAF, CHUK, CREB1, EIF4B, EIF4E, EIF4E2, ERBB2, ERBB4, FOXO4, GSK3A, HRAS, IRS1, IRS2, MAPK1, MAPK3, MLST8, MTOR, NGF, NTRK1, PDPK1, PIK3CA, PIK3CB, RHEB, RHOA, RICTOR, RPS6, RPS6KA2, RPS6KA3, RPS6KA4, RPS6KA6, RPS6KB1, RPS6KB2, STK11, THEM4, TRIB3
Column: supp_30.24.2684_Supplemental_Tables.xlsx-TableS2-Supplemental_Table_S2
Caption: Supplemental Material

Paper: PMC5238728
